Paper: PMC8519939 (part 6 of 6)
Source: Rummagene, which extracts columns of genes from supplementary tables. Genes are given as human symbols even where the study used another organism, and not in the table's order.

Column: 41525_2021_248_MOESM3_ESM.xlsx-Up_Cluster_1_vs_2-Ensembl_gene_ID
Caption: comparison, we used six DEG sets comprised of up- or down-regulated genes in Cluster **2**  Supplementary Data 2
Genes (296): GPAT3 CIAPIN1 PDE3A GLP2R ADAM23 ADGRG1 CTSC GSTO2 STK26 SERPINB5 SCARA5 MAPK1IP1L HSPA5 CXCL1 COL5A2 DCXR PNMA1 TNFAIP3 ZBTB41 ADIPOR1 PTEN ANTXR1 RPL22L1 CASP7 TOR3A VAMP8 ALPK2 P3H2 SVIP SCCPDH DCLK1 BASP1 GASK1B GTF2H2 PDE1A PAG1 ME1 SLC7A2 ITPK1 ISG20 CXCL5 NES SLCO4A1 NR0B1 COL4A6 GPRIN3 EIF1AY CHML CTNNAL1 TUBA4A CSRP1 PGP TRIM2 PAK3 JTB ACSL4 HAX1 RASSF8 TNFAIP2 MLLT11 CTSL FN1 SRGN UBE2T AKR1C1 P3H4 GOLM1 SMYD3 MAGEA1 GLRX SHMT2 COA6 PPT1 RAB20 TOMM20 MCAM MRPS2 DUSP4 RAB3B CREM LRP8 KCNE4 PRKAA2 FGF13 TENT5A RGS2 IARS2 PTMA NCOA7 QPCT IFI16 LAMA1 PARP1 EFEMP1 PRKD3 METTL21A IGFBP3 FOXC1 CPS1 PSMB8 OAS1 HSPB8 CDH7 SESN3 SPP1 ANK3 EEF1A2 PALLD EPGN LRR1 IL6 GAL TGFBI ARF1 MIMS2 EPDR1 CXCL8 GDA TRIP6 RAPGEF2 RPS4Y1 MRPL55 CAMSAP2 HR IFITM2 BNIP3 IRS2 DNER SLC25A6 TMEM208 PFDN2 EFHD2 ARPC5L RFK SLC35B2 UCK2 TCHP ATF6 EMP2 SERPINB2 DNAJC15 ETV1 PLEKHA5 SLF1 CBFB RO60 ACD PROCR CYP1B1 S100A6 EPB41L3 IFITM3 EDEM3 PTGR1 TIMM17A GRAMD1B SLC44A1 MFF LGALS3 OLFML2A RUSC1 CAST FH NAMPT GUK1 UCHL5 MAP1A TBXT GALC PBK ODC1 HSD17B10 AKR1B10 CXCL2 CKAP4 NOLC1 BACE2 STK17A HMGN5 POLR1F SEMA3D SCN9A AKR1C2 AKR1C3 CASP8 RPS28 EXO1 SERPINE2 ST3GAL1 GLA AVPI1 GPC1 CMBL NEK7 SMARCA4 TSPAN8 SLITRK4 IDH1 FLRT2 PLCB1 MEF2C S100A4 ATP11C MGST1 SLC7A11 SELENBP1 GREM2 LBR COL8A1 IMPDH2 NQO2 EFNA5 TUBA1A BRI3BP LAMC1 LGALS3BP SERPINB9 ASH1L MAGEB2 DNAJA3 PNP LIMCH1 TMX4 TIMM10 NUP93 PPP1R3C HPCAL1 CD55 PYGL PYGB LIN7A SEMA3A PPA1 GLTP RHOBTB3 MT1A ATAD1 SCARB1 NEFL PPIF NAXE SH2D2A SLC20A1 TTLL12 PTPN14 GOT2 KRT19 NOTCH3 GPX3 GSTM2 GPX1 CDH11 LIFR CD24 GLRX2 PISD MANF PDE10A GPATCH4 MRPS14 DSTYK AGR2 UBL4A GSTM3 LYPLAL1 SNCA SERBP1 SELENOI EPHA5 ADAMTS1 PRDX6 PITX1 SKP2 SPOCK1 FERMT3 DLG2 UFC1 CKB PAPSS2 S100P CREG1 ITPRIP CDH13 SRPX SLC39A8 PHF20 ENAH SLC6A8 IMPDH1 EGFLAM CDH19 SOWAHC EIF2S3 PBX1 GSTM4 MTAP

Column: 41525_2021_248_MOESM3_ESM.xlsx-Up_Cluster_1_vs_2-Gene_name
Caption: comparison, we used six DEG sets comprised of up- or down-regulated genes in Cluster **2**  Supplementary Data 2
Genes (298): UFC1 NAMPT CSRP1 GLA SLCO4A1 SCN9A SCARA5 EGFLAM SCCPDH GTF2H2 GAL ALPK2 LIN7A PPA1 SHMT2 CTNNAL1 HSD17B10 TTLL12 AVPI1 GSTM2 TUBA1A IL6 EDEM3 TENT5A SELENOI ARF1 MRPS14 MEF2C SPOCK1 TUBA4A METTL21A HMGN5 EPB41L3 MRPS2 SERPINB9 MAP1A EFHD2 UBL4A PYGL PLEKHA5 IGFBP3 GPC1 NAXE P3H4 SRPX MAGEB2 DSTYK ZBTB41 STK17A TBXT MRPL55 ATF6 GLRX SEMA3A GPRIN3 SMARCA4 LGALS3BP PAPSS2 PITX1 COL5A2 NCOA7 IMPDH2 JTB OLFML2A NES ARPC5L PNP HSPB8 LIMCH1 EIF1AY CXCL5 LRP8 NOLC1 PNMA1 GRAMD1B ASH1L CYP1B1 LAMA1 LIFR SNCA SERPINB5 TOR3A NEFL EPGN DCXR TMX4 CASP8 IARS2 PRDX6 TRIM2 GSTM4 CD55 RASSF8 LRR1 CPS1 RPS28 CBFB VAMP8 STK26 ANTXR1 PFDN2 UCHL5 KCNE4 TOMM20 DCLK1 SPP1 EFNA5 GPAT3 PDE1A TCHP SERPINB2 CKAP4 HR ME1 HPCAL1 PRKD3 GSTO2 CHML S100A4 MT1A AKR1C2 PAK3 TNFAIP2 LYPLAL1 NOTCH3 DUSP4 RPL22L1 HAX1 RHOBTB3 GALC ETV1 SVIP GLP2R MAGEA1 SH2D2A PDE3A NR0B1 GASK1B ACSL4 SLC39A8 FH CTSL DNAJC15 BASP1 SLF1 IDH1 GSTM3 GREM2 SERPINE2 CASP7 ODC1 PPIF PARP1 LBR EPDR1 MCAM PRKAA2 GPATCH4 LGALS3 NEK7 FOXC1 GOT2 TGFBI ST3GAL1 TIMM10 SLC6A8 FLRT2 EXO1 POLR1F EIF2S3 HSPA5 ACD GDA MIMS2 ADGRG1 PPT1 COL4A6 ADAMTS1 CREG1 ITPRIP CKB RAPGEF2 SRGN CDH11 FN1 SLC7A2 ISG20 PBK PISD PHF20 PGP SLITRK4 GUK1 S100P IFI16 PLCB1 SELENBP1 COL8A1 AKR1B10 COA6 EPHA5 UBE2T RO60 TRIP6 CMBL IFITM2 MFF CXCL8 SLC44A1 FERMT3 NQO2 ANK3 BACE2 RAB3B PYGB ADIPOR1 CAST GLRX2 EEF1A2 EMP2 SESN3 CDH13 PDE10A PTMA PTPN14 GLTP SEMA3D BRI3BP PROCR TMEM208 SCARB1 CXCL2 GPX1 AKR1C3 UCK2 SLC7A11 DNAJA3 RGS2 DNER S100A6 MAPK1IP1L IMPDH1 SOD2 CTSC PAG1 MANF CDH19 GPX3 AGR2 SLC20A1 SMYD3 PSMB9 DLG2 CREM PSMB8 CIAPIN1 RFK SLC25A6 SLC35B2 EFEMP1 RAB20 AKR1C1 OAS1 CXCL1 BNIP3 SKP2 IFITM3 CAMSAP2 SOWAHC ADAM23 TSPAN8 LAMC1 TIMM17A IRS2 PBX1 PPP1R3C QPCT ENAH GOLM1 NUP93 MGST1 RPS4Y1 SERBP1 PTEN TNFAIP3 FGF13 PTGR1 MLLT11 PALLD KRT19 ITPK1 ATAD1 CDH7 RUSC1 CD24 ATP11C MTAP P3H2

Column: 41525_2021_248_MOESM3_ESM.xlsx-Down_Cluster_1_vs_2-Ensembl_gene_ID; 41525_2021_248_MOESM3_ESM.xlsx-Down_Cluster_1_vs_2-Gene_name
Caption: comparison, we used six DEG sets comprised of up- or down-regulated genes in Cluster **2**  Supplementary Data 2
Genes (203): ERBIN ITGB1 DRAP1 CD44 ELF3 PRDX5 ERRFI1 PAFAH1B3 TDRD12 GDF15 LHFPL2 DERA HMGA1 NR3C1 CTSB KRT7 TPP1 DKK1 PSMC4 PARD3 TIMM50 SVIL TRAM1 RAB11A JAK1 C12orf57 CCDC34 MACF1 YWHAZ TNNT1 ADAM10 TCEA1 HSPB1 ALDH1A1 ELK3 WNK1 NCOA3 PFKFB3 ARHGAP26 AMIGO2 CD9 RPS19 PLS3 GTF2I PRKDC KCNMA1 F2RL1 SMARCA1 CAPNS1 MARCKS GCLC NRIP1 TIPARP CEBPG TAX1BP3 NPC2 SHKBP1 SERINC1 F2R CCDC91 PON3 EREG PLAU ANXA4 TMEM14A PCDH9 IGFBP4 BAIAP2L1 ARFGEF1 TPM1 HPGD GGH MAGEA3 ADGRG6 CD2AP ZFP36L1 LOXL2 ZNF706 NMI ERCC1 GJC1 HMGA2 PTPRF PCM1 APRT TMOD3 SMAD3 TPM2 CCDC167 GAGE13 DHRS3 WDR1 HIP1 H2AJ PNRC1 PDCD5 CCND1 TACC1 FHL2 YPEL5 ARL4C COMMD3 XAGE1B ENY2 ITGAV MMD LSM14A ZFAND6 ADA SERPINE1 SNRPD2 AKAP12 RNF111 SUPT5H BOD1L1 CSRP2 ID1 TGFBR2 RB1CC1 SMURF2 ERGIC2 XAGE1A RRAS CD59 RPS27L LIN28B GAGE1 UACA DSP RPS16 KRT81 NT5E CCN1 SYNJ2 TRNP1 SPINT2 GEMIN7 SEMA3C ADM MRFAP1 TJP1 EIF3K APOC1 TMEM160 CEMIP2 EGFR CYRIB GOLGB1 CNTN1 MRPL13 TIMP2 ECH1 COTL1 TRAPPC6A FOSB URI1 RNF213 ASAP1 ITGB5 NRP1 WDR54 ZNF217 PTK2 GCNT3 EDN1 SKIL RGS20 DCBLD2 RSF1 TMEM230 PRAME CYSTM1 CCDC25 INA AXL VMP1 SEC61G PSENEN BIRC3 CNFN DEDD2 STEAP2 PHACTR2 RGS17 CFL2 CPLX2 RABAC1 AREG CHMP2B EXOSC5 PPP1R9A LRP6 TACC2 DPH3 CYB5B GAGE12J UBA2 CSNK2A1 GPX4 MYO1E PON2 IGF2BP1 IGF2BP2

Column: 41525_2021_248_MOESM3_ESM.xlsx-Up_Cluster_1_vs_3-Ensembl_gene_ID
Caption: comparison, we used six DEG sets comprised of up- or down-regulated genes in Cluster **2**  Supplementary Data 2
Genes (643): MUC1 EZR HSD17B4 ZC3H12A SAT1 LCA5 DSP ADGRG1 DUSP1 RNF128 ARFGAP3 ITM2C PYGB SLC33A1 PECR PRSS12 FOXA1 RERE PSAP GSDMD DNAJC5 NECTIN3 GRHL2 GBP1 CDH1 CGN MTMR12 PTPRR ESCO1 ERBB3 INPP4B GPX2 PCSK5 HSPA1A AK4 ALDH1A3 FGFR3 KLK6 EFNA1 TESC F11R NR2F2 PKP2 XRN1 TMEM106B NFKBIZ B3GNT5 PLEKHA4 CASP4 OSBPL3 MYADM MAPK13 RNASET2 SEMA3E SLC1A1 KLF5 PHGDH HLA-DMA PELI2 VAT1 NFIB FGD4 FBXW7 MYO5B S100A14 YTHDF1 CMTM7 PTGS2 COPA CEACAM1 CD2AP RAB3IP MMP7 RPN2 ITGA6 EREG SYCP2 CXCL8 ELF3 IQCE CHD6 PUM1 GNAS SKIL CLDN1 KRT23 CDK12 SNX13 PLEKHA7 SKAP2 GOLM1 APOL2 PLK2 NLRP2 QSOX1 KITLG MAGI1 SERPING1 STIL DHCR24 TBC1D8B MARVELD3 H6PD BACE2 TCN1 VASN CXCL16 LAMA3 RAB40B AREG WSB1 HES1 SEZ6L2 INSIG2 SHANK2 FUT8 BIK PKP4 CEBPD BCL6 ALCAM F3 LSR PACSIN2 PDXDC1 GSN IRAK3 DCUN1D1 CTNND1 LRG1 ENC1 SERPINB5 DPYD MECOM ANXA4 CHST4 ERO1A ZMYND8 C2CD4B UBE2H ZDHHC7 EMP2 SOAT1 FRAS1 SHROOM3 MAN2A1 SPOCK2 TSPAN8 ITGB6 GPRC5B DHRS3 PDK4 TFCP2L1 ODAM ATP2C1 S100A6 FGFR2 NOTCH2 ACP6 DPP4 GALNT3 BICC1 FOXQ1 KRT17 RBM47 MAGEF1 CMTM6 DLG3 POFUT3 CLDN4 STARD3 S100P NCMAP SLCO3A1 PMEPA1 HIBADH ATF6 APLP2 ILRUN CYP24A1 ABLIM1 FRK MUC20 ID1 TMBIM1 DDIT3 ORMDL3 APOL6 BIRC3 ETV6 SLC2A1 TNIK IDS CXCL1 CDKN2A CHDH SH3YL1 ATXN10 CAMK2N1 PIK3R1 HYCC2 BACH1 IGFBP3 FUCA1 LAMC2 CTSB C6orf89 TRNP1 EHF RANBP17 RHEX PEAK1 STAT3 RIOK3 CD276 CD47 CTSH JUP ONECUT2 LMAN1 CAST KIF1A PPP2R3A WFDC2 PLEC MED1 MACROD2 GBP3 SYNE2 RUNX1 SEC62 CXCL5 YOD1 RCAN1 CFLAR EPB41 RYK LPAR6 PARD6B CD164 GGA1 ADGRF1 VPS41 HMGN5 SLC40A1 CASC3 IFI27 SDC4 SCIN KRT8 OXR1 UBE2L6 AFDN CLDN3 EEF1A2 CDH3 PALMD KIF13B GRN PGAP3 TXNIP TIPARP DAPK1 VPS37B NCK1 IL4R SDF4 SLC44A2 GOLPH3 VAV3 HIF1A PPP1R15A PMAIP1 ZNF516 MEX3C RPL19 SMARCA4 ESRP1 WEE1 ARHGDIB MBTPS1 TNFSF10 EPCAM MACF1 ATP6AP2 VEGFA ST14 TMEM59 CLDN7 DVL3 SORBS2 PLEKHA2 MNS1 TRAK1 FOXO3 PIGN OSBPL2 CXCL2 ATP11B GPAA1 ARHGEF28 ANKS1A GAREM1 SEMA6A CSN3 RALGPS2 OLFM4 PTP4A2 IL1RAP RAB25 CDS1 FNBP1L ERLIN2 BTG1 RELCH RPN1 IGF2R SLPI TBL1XR1 LCN2 PLAT GOLGB1 CTSS PSMD3 MARVELD2 LAMC1 MIEN1 SOX4 ADGRL2 TNFRSF21 MBP SCARB2 CTSD LURAP1L IFT80 CAT RPL23 EGR1 ANXA3 COPB2 CLDN10 EPS8L2 P4HB LAMB3 CTSE SULF2 TINAGL1 KRT15 MYO6 ATF3 RABGAP1L CCN1 KPNA6 CXXC5 LIMCH1 SORT1 CPD NDRG1 TGFA PDGFC STK38 TSPAN15 GFPT1 HDAC1 HHEX CDC50B HLA-DRB1 WWC1 IRF2BP2 CD44 NEDD4L UGT1A1 SPP1 SPTBN1 AHR SPRY1 ARID5B PDLIM4 PTPRF TMF1 JAG1 LAMA4 MBOAT7 PTPRB CCHCR1 DNAJC15 CD55 RND3 PAQR8 TIMP2 HSPA1B ZDHHC9 LNPEP IDH2 DUSP6 CXCL6 WWTR1 DSC2 APOL1 SPINT2 LAMA5 PKN2 NECTIN2 KLF6 AKAP13 LRP10 RARRES2 MAP3K13 SPIRE1 E2F3 PAM KRT19 MITF NET1 ARHGAP18 ATP1A1 C1GALT1 TRIB1 BCL10 MYO10 C3 GATA6 MMP15 SVIL CD74 DUSP10 PAH HOOK1 PIP4K2B GDA SCP2 APP LITAF PSMB8 XBP1 TMED9 EFEMP1 STAT6 HNF1B CD151 THRA ASAH1 NHERF1 ITGB4 RARA ACAA2 TNIP1 TGM2 MAGT1 CLMN ERBB2 CHMP4B JUN UGCG DDX17 MLF1 P4HA1 SLC12A2 SOSTDC1 NAPRT LRRFIP1 PIGR OSBPL9 LRIG3 MCCC1 GAA DMKN KDELR2 PIM3 ADAM10 PLXNB2 HSP90B1 MAFF SDCCAG8 LIMA1 TACC1 PIGT CDC50A GBP2 MGAT5 GLG1 CASK ACAP2 TRAPPC6A SERPINA5 EPS8 CXADR DTX4 AP2M1 DSG2 CST6 TOX3 KRT10 RARRES1 GID8 ZNF148 HLA-DRA PPL TGOLN2 TMSB4X GRB7 LMO4 CTSC EFNA5 PGK1 DDAH1 OCLN ALOX5 VPS4B AFTPH NAMPT TM4SF4 NPNT ECE1 VPS13C CYTH3 MAP3K1 CPNE1 PRKCI PLD1 SPATA13 SOX9 ANK3 TNFRSF19 MAPKAPK2 LONP2 PJA2 FREM2 FXR1 STK39 PLAAT4 SENP2 CYSTM1 PLS1 ATP8B1 HLA-E TMEM63A PLSCR1 PDE5A HLA-DQA1 MYH9 DEFB1 RNF11 DCAF6 CCN2 STT3B CD59 SPINK1 MAOB ARL14 PTPRK DAG1 RAP2B MICALL2 CARMIL1 GRINA PELI1 ATF4 CDK13 RNF19A IFI6 VCAN PDK1 ITGB8 PATJ PTGFRN ADD3 NMUR2 KDM5B ALDH1A2 SEPTIN9 HIP1R VAMP8 TBC1D15 LAMB2 MET RNF13 LXN TNFRSF11A SVIP TAX1BP1 SERPINA1 CAB39 CXCL3 SOCS7 PPM1L ENPP4 ACADVL TRIM38 RNF149 CEBPB FOS LAMP2 TFPI TRIOBP LY75 SRF COPG1 SH3RF1 SCNN1A PPARA CFTR TACSTD2 JMJD1C VTCN1 CTNNA1 HDAC9 MVP FOXP1 CYBA KRT7 CD81 CD24 ADRB2 PROM1 MAGED1 ERAP2 SEMA3B LGALS3 ACSL4 VNN1 TRIM2 FOSB TSPAN1 MYRF RASAL1 SERPINB2 DCDC2 ATP1B1 FBXL20 HIPK1 RASA1 NCK2 AGR2 MLEC HERPUD1 NCOA7 ZFP36L2 MAML2 ADAM9 GPRC5A LDLR CD46

Column: 41525_2021_248_MOESM3_ESM.xlsx-Up_Cluster_1_vs_3-Gene_name
Caption: comparison, we used six DEG sets comprised of up- or down-regulated genes in Cluster **2**  Supplementary Data 2
Genes (655): CCN2 SERPING1 PPM1L RARRES1 LIMCH1 TNFRSF11A PAM JUN MAPKAPK2 OSBPL3 GFPT1 FRAS1 UGCG LDLR APLP2 PTPRR NHERF1 PIP4K2B PJA2 HNF1B F3 SVIL MARVELD3 MAPK13 MUC1 PELI2 SPP1 CDKN2A GPAA1 SHROOM3 FXR1 DCDC2 SULF2 PMEPA1 PLSCR1 EFNA1 HES1 HIPK1 ARID5B AFDN SDF4 C3 PIM3 PIGT MEX3C PPARA KRT10 ATF3 ITGB6 ATF4 ITM2C CXCL5 PKN2 PTPRK MGAT5 HLA-DQA1 NCMAP ZDHHC9 GAREM1 EPCAM DSP DAPK1 CTSB MYADM ADD3 FBXW7 MNS1 DHRS3 DMKN LAMA5 SOSTDC1 SPRY1 SOX4 LAMP2 VPS37B DUSP1 TMSB4X RBM47 ATF6 LPAR6 SPTBN1 FOXO3 IL1RAP FOXA1 TOX3 CTNNA1 SPATA13 SKIL SEC62 MCCC1 UGT1A1 MAML2 RARRES2 MAOB KRT23 CXXC5 CD46 ATP6AP2 FOXP1 SYCP2 MBTPS1 PMAIP1 SERPINA1 SERPINB5 YOD1 SCP2 ARHGDIB CD151 CDK12 XBP1 SLC12A2 VAMP8 MAGI1 OLFM4 CAST TGM2 NAPRT IL4R EPS8L2 C6orf89 INSIG2 CTSS JUP RASA1 ATP1B1 CDH3 TIMP2 CEBPD CARMIL1 GOLM1 DPP4 MTMR12 CD59 RCAN1 CLDN7 ARHGAP18 SOAT1 KDM5B CLDN4 CST6 ABLIM1 TGOLN2 ELF3 ADAM9 MAGED1 STT3B GLG1 GBP2 TRAPPC6A CD2AP LMAN1 FOSB PLEC SOCS7 ARL14 GRB7 STK38 PROM1 DVL3 GSDMD SHANK2 LURAP1L KLF6 TSPAN8 CXCL3 TACSTD2 VPS4B TIPARP TMF1 CTSD SERPINA5 EHF RNF13 DPYD RELCH HDAC9 MICALL2 CXCL6 CHMP4B TM4SF4 WWTR1 TESC LY75 LAMC1 DSG2 APP TNIP1 SKAP2 PSMB8 BIK ZMYND8 LCN2 SRF STAT6 SLC33A1 TBC1D8B WSB1 MAP3K1 COPB2 EFNA5 CXCL8 CXCL16 E2F3 GOLGB1 KRT19 RAB3IP VAT1 PDXDC1 ZNF516 CAB39 KRT7 NR2F2 NCK2 DDX17 CTNND1 VCAN IRAK3 AHR CD47 CCHCR1 CSN3 MLEC VASN MAN2A1 ODAM CXCL1 PACSIN2 DUSP6 CHST4 CD164 ERLIN2 LAMC2 IFI6 RNASET2 SMARCA4 PDK4 MYO5B POFUT3 FNBP1L FGFR2 TMEM106B ENC1 HSD17B4 DDR1 DCUN1D1 BAG6 DNAJC5 CPD TNFSF10 TCN1 LMO4 NET1 SPINK1 NCOA7 CEACAM1 OSBPL2 TRIM38 ADRB2 SENP2 CEBPB UBE2H ILRUN MYH9 TRIB1 GPX2 SYNE2 CGN PLAT KITLG CASP4 LAMA4 TINAGL1 FUT8 ADGRF1 NEU1 MBP TSPAN1 RPL19 TMBIM1 PDK1 STAT3 LIMA1 SCIN TFPI HLA-E MECOM MBOAT7 HLA-DRA RAB40B PECR ADGRG1 TNFRSF21 CASK ESRP1 HLA-DPB1 PATJ CHD6 KLK6 PPP1R15A ACSL4 PLEKHA7 GSN AP2M1 BCL6 CLDN1 CD55 QSOX1 DTX4 BCL10 CDC50B ATXN10 RABGAP1L GNAS DDAH1 EEF1A2 EFEMP1 MMP7 PLEKHA2 PSAP ST14 GRINA LAMB2 STARD3 INPP4B IFI27 SCARB2 SYNRG FRK HYCC2 FBXL20 TRNP1 EPB41 DEFB1 CAT CHDH RASAL1 RNF11 FGD4 AGR2 SEPTIN9 GATA6 IFT80 P4HA1 CLDN3 PELI1 PDLIM4 CDS1 RALGPS2 ERO1A SLC44A2 SPINT2 CMTM7 MYO6 ERBB3 PALMD HDAC1 ITGB4 MACROD2 LAMB3 SVIP LONP2 PAQR8 ERAP2 DHCR24 IRF2BP2 ATP11B CPNE1 COPA LCA5 NEDD4L ORMDL3 GPRC5A GDA EREG GAA SDC4 MYRF PTGS2 PTPRB SPIRE1 DSC2 SLC40A1 CDC50A GRN SLCO3A1 VNN1 ALDH1A3 ZDHHC7 AREG DDIT3 BACE2 SNX13 KRT17 RNF128 PLS1 SEMA3E CDK13 CTSC SEMA3B ALDH1A2 TRIOBP CLMN TMED9 CDH1 AFTPH NAMPT NLRP2 HLA-DMB DCAF6 PGK1 ANK3 ECE1 SEMA6A MMP15 F11R PRSS12 ANXA3 PLEKHA4 TFCP2L1 DUSP10 NOTCH2 ZFP36L2 HSPA1B IGF2R LNPEP P4HB RARA CASC3 CFTR ATP8B1 MAFF ARFGAP3 APOL2 ITGA6 OSBPL9 SORT1 HMGN5 RPL23 PDE5A OCLN IDS NECTIN2 STK39 BTG1 CYSTM1 CD74 IDH2 RAP2B TRIM31 IGFBP3 PGAP3 ADGRL2 TXNIP PPP2R3A HOOK1 RHEX DLG3 CFLAR BACH1 LSR RPN2 HHEX PKP2 ERBB2 RNF149 RND3 NFIB VTCN1 KRT15 PKP4 SH3RF1 JAG1 BICC1 VEGFA TNIK NBL1 H6PD MIEN1 GALNT3 LGALS3 PLK2 SEZ6L2 PLAAT4 ANXA4 SLPI SLC1A1 KLF5 EZR RNF19A THRA AK4 SAT1 RYK LRP10 GRHL2 PDGFC PTGFRN CXADR MVP PEAK1 CTSE ID1 JMJD1C CYP24A1 PIGR YTHDF1 IQCE ACADVL CD276 S100P VAV3 TNFRSF19 LXN SLC2A1 DAG1 TACC1 HLA-DRB1 MACF1 LRRFIP1 ZC3H12A CYTH3 RGL2 SORBS2 ZNF148 S100A14 GBP1 PLXNB2 ESCO1 CTSH ATP1A1 CD81 GBP3 KDELR2 NFKBIZ TBL1XR1 XRN1 TRAK1 GOLPH3 PTP4A2 MAP3K13 TMEM59 FUCA1 TRIM2 NMUR2 NECTIN3 STIL ACAP2 FGFR3 HSP90B1 TBC1D15 LITAF HSPA1A TMEM63A MET TSPAN15 VPS13C EMP2 ITGB8 ARHGEF28 PSMD3 ALOX5 EGR1 CMTM6 NPNT APOL6 PPL CXCL2 LRG1 CD44 HIF1A RIOK3 NCK1 TAX1BP1 HIBADH RAB25 WFDC2 GPRC5B PRKCI EPS8 FOXQ1 MAGT1 MYO10 CAMK2N1 S100A6 PLD1 ADAM10 TGFA PIK3R1 KIF1A CCN1 HERPUD1 NDRG1 COPG1 MED1 SPOCK2 KPNA6 ANKS1A HLA-DPA1 SH3YL1 LRIG3 MITF PHGDH HIP1R DNAJC15 ACAA2 RANBP17 MUC20 ETV6 OXR1 CYBA B3GNT5 CLDN10 PYGB ENPP4 CD24 WWC1 UBE2L6 PAH RUNX1 ONECUT2 ATP2C1 C2CD4B HLA-DMA ASAH1 WEE1 PARD6B BIRC3 ACP6 PCSK5 MAGEF1 VPS41 APOL1 C1GALT1 RERE SERPINB2 FOS PUM1 SOX9 LAMA3 FREM2 SCNN1A GID8 GGA1 KRT8 RPN1 MLF1 KIF13B DDX52 PIGN PTPRF SDCCAG8 PSMB9 ALCAM AKAP13 MARVELD2

Column: 41525_2021_248_MOESM3_ESM.xlsx-Down_Cluster_1_vs_3-Ensembl_gene_ID
Caption: comparison, we used six DEG sets comprised of up- or down-regulated genes in Cluster **2**  Supplementary Data 2
Genes (699): MRPL13 HSPB1 MRPL42 MRPS34 PFN1 RBM8A GLRX3 UBB APRT AHCY IGFBP6 KIF18A LSM7 RAB2A IFITM2 SPDL1 GTF2H5 RPUSD3 PDZD11 PRDX1 NDUFS8 ECHDC1 EXOSC2 CDC25B SLIRP FKBP1A TIMM8A SRP14 FIS1 NQO1 RPA1 CALM1 DIS3L TWF1 PSMF1 MIS18BP1 PSMC5 NXT1 HACD1 MSRB3 PNPT1 PCBP2 AIMP1 SLC25A13 ISCA2 ATP5MF TPI1 ATP2B1 EIF3J BUB1 GNA13 SLC5A6 TJP1 RDX NDUFS6 SSB HELLS BUB1B MCMBP TIPIN AQR ATOX1 PSMG1 BCCIP ATP5MC2 SOD1 RANBP1 LYAR NRCAM SDHB PTGR1 LTV1 COX14 NUDC MRPL22 ATP5MC3 CNTN1 RARS1 FUCA2 DUT NDUFB1 PRMT3 SCAF11 MRPS5 POLR2I PAFAH1B1 TIMM8B MRPL51 RPS4Y1 PSMB7 GINS1 LSM10 ORC5 EIF2S1 RGS17 RBX1 TMX1 UPP1 KPNA3 MCM10 GGH DEK ANLN NDUFAF2 DNM1L COX7A2L DCAF13 CCDC88A PARPBP DDX39A NFU1 COX5A FEN1 IMPDH2 RPL38 NUP107 ATP5MG HMGB1 CLTC UPF3A MRPL17 RGS20 RPS15 MRPL18 LEO1 PLCB4 PSMB6 SNRPB EXOSC5 PSMC2 CENPX MCM6 MRPL21 MTIF2 PBX3 TRIP13 TCOF1 MSH6 DOCK5 MT2A NAE1 AKAP12 RPS29 POP5 POLE3 ALDH3A2 VRK1 MRPL11 POP4 YWHAQ HSPA8 ATP5MC1 RFC3 YWHAG CTPS1 SMC1A POP7 MRPL19 CLNS1A CYC1 KRT81 METTL5 PRKDC CRTAP PAICS TARBP2 POLR2L MRTO4 TUBA1A PSMG4 RRM2 NT5C CLTA CBR1 RPL18A IDH3B ENY2 PSMB1 RTF1 KYNU PSMC3 GTF2A2 TXNDC17 CINP SNRPD1 DOCK10 DNAJA1 ATP5PF CALM2 HPGD C12orf57 COX17 COMMD3 MRPL12 SKA2 MAPKAP1 NEDD8 SNRPD2 KIF4A C1QBP NCBP1 RPP40 FANCI CUL4A RPL26 CKAP2 EIF2B4 PTS NDUFB6 RPS16 DLD CFD LDHB PFAS MDH2 UGDH RPS25 PA2G4 KNSTRN CLSPN XRN2 DYNLL1 TIMELESS GABRB3 EEF1E1 UBE2E2 ESCO2 WNK1 SDHAF3 RRS1 RRM2B RPS9 MRPL43 DTYMK NSFL1C COPS6 SNRPE MRPL39 EIF4A3 SCO1 SSBP1 MPHOSPH6 MRPL35 MRPS21 CCT4 STMN1 SQSTM1 CIAO2A ARPC5L TNFRSF1A RPL35 NCOR1 GYG1 POLR3K TTL TFDP1 DENR TTK HJURP CTSL AXL POLR2E TUBGCP5 MRPL52 HNRNPR GTF3C6 SIVA1 TRIML2 PEPD APEX1 GSTO1 GTF3A ODC1 AURKAIP1 RPL30 PSMD8 ITPA HNRNPC PSMD11 GART CENPF GCLM MAP1B EIF3H MRPL34 GLRX2 UBE2N SERPINB6 POLR2K TMEM126A POLR2G TACC2 RECQL CCNB1 SRSF2 UMPS DKK1 MAGOHB MICOS13 MRPS2 EIF3K MRPL40 IGFBP4 TRIAP1 RAN LYPLA1 SNAPC5 ZWILCH SDCBP NDUFB4 TUBG1 RFLNB GLRX5 SMARCA1 ACTR1A ECHS1 CENPK HMGB3 SMC3 NBN STXBP4 CCND3 PSMD12 PPHLN1 MRPL41 ATP1B3 IMMT ACSL3 MRPS18C CAV2 SMURF2 NHP2 AHI1 PDCL3 MRPS33 KNL1 SET UBE2K WDR76 PEMT COA4 GEMIN6 POLE4 IARS1 RPL36 DDX1 MRPS10 RPL23A PSMC4 FSCN1 GADD45GIP1 NDUFA9 NDUFA6 BIRC5 COX5B FADS1 TUBB2A CCNB2 CEBPG CYFIP1 CACYBP ME1 METTL16 RPL7 PARK7 NME1 PMP22 UBQLN1 PFDN5 PSMD14 LOXL2 UCHL1 RAB31 AKR1B1 SUPT16H MRPS12 KGD4 PSMD1 COIL TPX2 TGS1 COMMD1 AKR1C1 PRDX3 RPF2 SBDS ARPP19 SLC25A5 HMMR TIMP1 LAMTOR1 UBE2T CIAO1 NDUFV3 FAN1 RGS10 EXOSC1 TXNL4A NDUFB10 GEMIN7 CCT5 BRCA2 ASAP1 MRPL1 MRPL24 STRAP SRSF7 GLA ANAPC13 MRPL58 COX6B1 MRPL27 RPS6KB1 ACAT1 PRSS23 HBS1L ADI1 IGF2BP1 LSM4 TRMT112 ECI2 SHLD2 DKC1 ATP5ME CIAPIN1 PSMA3 RPS4X DERA AKR1C2 PBK DHX29 MRPS16 MRPS23 NDUFAF8 KPNA2 ZNRD2 TIMM17A SLBP COA6 SLF2 EMG1 AURKB CPSF2 COX8A BAG2 SMC2 ATP6V1D COX7B SCD GNPDA1 PAK1IP1 HACD3 HIKESHI CCT2 CRNKL1 NDUFS5 CHMP5 PON3 TIMM50 RPS20 NUSAP1 UBE2V2 ACOT7 CDC20 EIF2B2 CCT7 PSMB5 CPNE3 DYNC1LI1 RPS27L BUB3 NDUFA8 AKR1C4 EIF3G HAUS1 DPYSL2 PRNP PSAT1 PSMD5 MRPS26 POLR2J BLOC1S2 TK1 CCNA2 VCP BOLA2B RFC2 DBF4 AK6 CKAP5 VKORC1L1 ECPAS UBE3A NUDT1 MRPS35 ANAPC11 AURKA AMIGO2 SNRPG COA8 RWDD1 ARL3 INA PSMA4 XPO1 PRPF8 BCAT1 TAF9 RPL7A NDUFB2 CKS2 ASPM CDC26 MCM5 AZIN1 STX8 ITGB1BP1 MFF MRPS25 CSNK2A1 TMOD3 PRDX4 RPL21 MYO5A TOR1A GPX4 PSMC6 TIMM13 GRPEL1 MRPL15 RPL6 UQCC2 YWHAZ MRPL36 NUTF2 DDX23 MELK LRR1 ISCA1 SSNA1 ABCC2 DCTPP1 BASP1 PPIE TMEM18 ERCC1 MRPL33 PSMD7 MAPK6 NDUFS3 F2R TNPO1 TIMM23 SEC61B CDC123 SUMO2 TARS1 BRIX1 CCT8 NPM1 MDH1 TCEA1 GAPDH GINS2 MTHFD2 COPS3 ALDH3A1 EIF2AK4 MAD2L1 TAF1B PGAM1 SLC25A6 ZWINT MRPS6 RPA2 CUTC UBE2A NDUFA1 GNG11 RAD51C CDCA3 COXFA4 SNRPF PTTG1 MRPL20 TRAF3 TMEM126B ORC3 HORMAD1 EXOSC3 MRPL57 HMGA2 TXNDC9 LARP4 ADM NOP10 RAB34 NCAPG2 TXN ALYREF SEMA3C RAB10 NME4 UBE2C NDUFA11 COPS5 ATP5PO FBXO5 ISCU GUF1 LSM5 SLC25A11 DLGAP5 H4C3 NDUFAF4 RPS27A CHORDC1 GRHPR PDHB EXOSC8 CYCS NDUFA12 IPO5 HSPE1 RNASEH2B MCM4 VIM CAD ARID2 CEP55 SERPINE1 YWHAE PCDH9 SMC6 COTL1 SLC39A10 MCMDC2 RAB18 PGD ADA LAS1L FBXO17 PHB2 TMEM14A ILF2 NDUFB8 AKR1B10 EIF5A TIMM22 COPS9 LGALS1 POMP DERL2 RPP30 CENPE CAV1 DLL3 CHCHD4 EIF5AL1 CDC16 NDUFB7 TIMM10 TRAPPC4 NDUFB9 PDE4D PON2 LSM3 COPS8 NOL8 REXO2 NDUFC1 CDKN3 G6PD UBA52 STOML2 CISD2 SRP72 MRPS7 PRIM1 GCLC LYRM4 PDAP1 NSMCE4A KIF20B MCM7 NIFK FEZ2 NSMCE3 RPS19 SNW1 UQCRB ZC3H14 CHEK1 PCNA PIN1 CKS1B EIF4H FABP5 POLD2

Column: 41525_2021_248_MOESM3_ESM.xlsx-Down_Cluster_1_vs_3-Gene_name
Caption: comparison, we used six DEG sets comprised of up- or down-regulated genes in Cluster **2**  Supplementary Data 2
Genes (698): PEPD MRPS21 RPS9 CPSF2 GTF2A2 KIF20B UQCRB COX7B LAS1L BRIX1 TXNL4A PRDX1 YWHAQ PFAS RPS4Y1 LRR1 SEMA3C FABP5 TRAF3 PCBP2 MCMDC2 MRPL21 COX8A LSM10 CTPS1 GABRB3 SHLD2 AZIN1 SERPINE1 MAPKAP1 DBF4 HMMR POLR2L EIF3K DDX39A EIF2B4 EIF4H GNA13 STX8 RPL7A SLBP PDZD11 NDUFB1 AKAP12 MAD2L1 MRPS5 C12orf57 ATP5MC3 DLL3 KNSTRN GPX4 NXT1 NDUFA1 RPS27L RNASEH2B PAK1IP1 GSTO1 HMGA2 FAN1 HIKESHI TFDP1 RAD51C AQR RGS17 ESCO2 TXNDC9 VRK1 SNAPC5 MRPS35 NUTF2 CTSL NDUFS6 PRPF8 SUPT16H ATP5PO SDHAF3 UBA52 PRNP COPS3 IGF2BP1 TIMM22 METTL16 EIF3H TIPIN ACSL3 DDX23 NDUFB9 TARBP2 MRPS23 CAV1 RPS16 NDUFC1 MSH6 PPIE LDHB GCLM TK1 LEO1 IMPDH2 CCT4 MDH2 CACYBP PSMB7 CEBPG APRT NHP2 PMP22 CCT2 GTF2H5 CHORDC1 DERA BIRC5 UBE2C MIS18BP1 BUB1B TNPO1 CAV2 RPS4X ECHDC1 MCM7 PNPT1 PSMG4 EMG1 DENR MT2A YWHAG UGDH SOD1 PAFAH1B1 UBE2E2 CLNS1A EIF3G PSMA4 DKC1 POLR2I UBE3A ATP5ME HBS1L SNRPD2 MRPL52 NQO1 TWF1 DYNLL1 REXO2 NPM1 FKBP1A COXFA4 ITGB1BP1 AKR1C4 NOL8 LARP4 GEMIN7 MRPL33 SLC25A13 NSMCE3 PON3 POLR2K CAD CDC20 AURKA MRPL34 DOCK5 NFU1 NUSAP1 DEK MRPL36 NUDT1 TMEM126A RANBP1 CRNKL1 PLCB4 DYNC1LI1 TOR1A DCTPP1 SNRPE NUDC DUT ISCA1 RPL36 CCDC88A TGS1 G6PD PSMD7 PRDX3 SKA2 TPI1 TCOF1 MRPS26 BUB3 SPDL1 PA2G4 MCMBP PSMD12 TUBB2A GINS2 CCNA2 UBE2V2 GTF3C6 ABCC2 RAB31 COPS6 CENPF DERL2 UBB UBE2K ARID2 ASAP1 RAB18 GLA CCND3 COX5B NDUFS3 RGS10 TAF9 POLR2E BOLA2B ERCC1 RWDD1 COPS9 IARS1 PSMB6 FEZ2 SLF2 UBE2T RPUSD3 NDUFAF8 EXOSC2 CBR1 H4C3 RPP30 POLE4 SCO1 TUBG1 RPS6KB1 CPNE3 GRHPR MELK CENPX TJP1 MCM10 RRM2B EIF2S1 DLD VCP RAB10 NUP107 SRSF2 CYC1 CDC25B PRMT3 CDC26 MTHFD2 DNAJA1 ILF2 GYG1 UQCC2 FBXO5 NCBP1 F2R TRIP13 CSNK2A1 NIFK TMEM18 EIF5AL1 DIS3L AMIGO2 CISD2 TRIML2 COX7A2L LAMTOR1 MRPS34 PRIM1 RPL35 POP4 XRN2 IDH3B CKS1B SCAF11 POLE3 RBM8A ATP5MC2 COMMD3 TUBGCP5 MCM6 CINP NRCAM MRPL19 MAPK6 NCAPG2 TMOD3 CCT7 NDUFA11 COA6 TRMT112 MRPL12 RPA2 PTGR1 MAP1B GGH BASP1 ODC1 CDKN3 MRPL40 UBE2N GADD45GIP1 PSMD8 UBE2A MRPL41 SIVA1 MRPL20 SQSTM1 PSMA3 MRPL18 ORC3 CCNB2 GLRX3 NCOR1 PSMB5 ADM SET ECI2 BLOC1S2 SMC1A IGFBP4 HMGB1 PSMF1 RDX HMGB3 RBX1 RPS15 PDCL3 NME4 DDX1 RPL38 SRSF7 TTK NEDD8 PTTG1 POLR3K MRPS10 POP5 HSPB1 ARPC5L CIAO1 MRPS16 FANCI APEX1 FBXO17 HNRNPR CYFIP1 PIN1 HJURP MYO5A PFN1 SSBP1 SRP72 SERPINB6 EXOSC8 HACD3 RPL30 NSMCE4A ATP2B1 AHCY RPL23A ACAT1 COA4 SLC25A6 LGALS1 NT5C YWHAZ UCHL1 TIMM17A RGS20 AKR1C1 EIF2B2 MRPL22 ITPA HACD1 ADA MRPL17 ECPAS PSMG1 BRCA2 CKAP5 ANLN CENPK KIF4A ASPM GNPDA1 BAG2 SMC3 CCT8 BCAT1 EIF3J TARS1 FUCA2 COPS8 MRPL39 TACC2 HNRNPC NDUFA12 BCCIP RARS1 ANAPC11 LSM5 HPGD TMX1 SLIRP SNW1 NDUFS5 TIMM10 COPS5 TIMM8B TXNDC17 TNFRSF1A XPO1 POLR2J MRPS6 MRPS12 MRPL35 FEN1 NME1 ALYREF DPYSL2 PSAT1 MRPS33 NDUFA6 PSMC2 PSMC6 PON2 WNK1 MRPS18C COA8 PSMD5 NDUFB10 PPHLN1 ZC3H14 HORMAD1 IMMT POMP SUMO2 PSMD11 ISCA2 SMC6 CKS2 LYRM4 SDHB UPF3A KYNU C1QBP MRPL13 FIS1 VIM CYCS SRP14 PDHB MRPL58 EIF5A LSM4 ATP5PF CIAO2A HELLS NDUFAF4 SLC25A11 RPA1 TPX2 ARL3 MSRB3 ANAPC13 MRPL24 RFLNB PDE4D ECHS1 TUBA1A PRSS23 LSM7 NDUFB4 RTF1 PSMD1 LOXL2 RPL26 NDUFAF2 FADS1 NAE1 TIMELESS UBQLN1 PSMC5 GINS1 RPS20 WDR76 NOP10 NDUFB2 RPS19 PSMB1 GTF3A PFDN5 HSPE1 MRPL51 PDAP1 RAN SMURF2 ARPP19 MAGOHB YWHAE EEF1E1 IGFBP6 UMPS ZNRD2 CCT5 ENY2 AK6 RAB34 KPNA3 HAUS1 RPL21 DLGAP5 PCNA TIMP1 RPP40 CLTA PSMC3 COIL ATP6V1D MPHOSPH6 SNRPG TCEA1 TMEM14A NDUFA8 MTIF2 ISCU POP7 SNRPD1 MRPL1 MRPL42 SDCBP RPS25 IFITM2 SSB SNRPB RPS29 RECQL MRPL57 ATP5MG PBX3 RRS1 TRIAP1 GLRX2 COX17 DOCK10 LTV1 NDUFB6 VKORC1L1 MRPL27 UPP1 PAICS PEMT AXL SCD GNG11 TAF1B RPF2 TIMM13 KPNA2 COTL1 ZWINT POLD2 AIMP1 CRTAP CIAPIN1 PCDH9 GCLC PRKDC ATOX1 DCAF13 ACOT7 RPL6 SNRPF TXN MRPL15 RFC2 CLSPN ALDH3A1 RAB2A ATP1B3 PHB2 MRPL43 PGAM1 PGD SBDS MRPS7 ATP5MF INA RPL7 RRM2 TIMM23 GUF1 KNL1 COX14 STXBP4 RPL18A SLC5A6 AKR1C2 NSFL1C PBK CENPE KIF18A EIF2AK4 EXOSC3 CDC123 TRAPPC4 IPO5 CDCA3 POLR2G RFC3 FSCN1 NBN CHCHD4 PSMD14 BUB1 ACTR1A CHEK1 COX5A EXOSC1 AURKAIP1 AKR1B10 CNTN1 NDUFB7 PARPBP MRPS2 KRT81 MFF CKAP2 ADI1 MRPS25 MICOS13 DHX29 CALM2 KGD4 SSNA1 GRPEL1 MRTO4 NDUFA9 PTS ORC5 AHI1 DNM1L SLC25A5 RPS27A STMN1 COMMD1 PSMC4 PRDX4 CEP55 MCM5 MDH1 SEC61B COX6B1 SMARCA1 TIMM50 METTL5 LYPLA1 GEMIN6 NDUFS8 CUL4A SLC39A10 HSPA8 ME1 DTYMK EIF4A3 PARK7 CHMP5 NDUFB8 TTL CLTC GAPDH TIMM8A LYAR TMEM126B CALM1 CDC16 NDUFV3 DKK1 MRPL11 AURKB CFD AKR1B1 GLRX5 LSM3 STRAP CUTC GART STOML2 ZWILCH MCM4 ALDH3A2 SMC2 EXOSC5 CCNB1

Column: 41525_2021_248_MOESM3_ESM.xlsx-Up_Cluster_1_vs_4-Ensembl_gene_ID; 41525_2021_248_MOESM3_ESM.xlsx-Up_Cluster_1_vs_4-Gene_name
Caption: comparison, we used six DEG sets comprised of up- or down-regulated genes in Cluster **2**  Supplementary Data 2
Genes (73): TRAPPC2L MLF1 CEP162 CDK6 SBDS MAP1LC3B HMMR UHMK1 MDK HDAC2 SRPX RAB31 RFLNB MAEA RPF2 EZH2 TERF2IP HORMAD1 SMCHD1 NDC80 CILK1 DNAJB6 ZNHIT1 MAP1LC3B2 ATP5ME TOMM34 CENPH HMGA2 PSMB1 SOX9 LIMA1 ARPC1A DNAJC2 MOK RHEB HMGB2 MAPKAP1 DEK CCNC FOSL1 STOML2 NDUFA5 UBE2B CCN2 SYCP2 ANLN ATAD2 RFC1 NF2 CEP41 NCAPG MYBL1 CIBAR1 FBXO5 MDN1 PHLDA1 STMN3 TDRD12 SEH1L CDKN2A NDUFB5 PRR11 CNN3 FHL1 BRD2 HES1 RFWD3 HSP90AA1 NUF2 SPDL1 PRKAG2 CSNK1A1 RHOBTB3

Column: 41525_2021_248_MOESM3_ESM.xlsx-Down_Cluster_1_vs_4-Ensembl_gene_ID; 41525_2021_248_MOESM3_ESM.xlsx-Down_Cluster_1_vs_4-Gene_name
Caption: comparison, we used six DEG sets comprised of up- or down-regulated genes in Cluster **2**  Supplementary Data 2
Genes (136): ASPH HTATIP2 ABCC1 ANXA4 MORC4 CBR1 KYNU PDE4D S100A6 GPI PARD3 SQSTM1 SHTN1 ANXA2 NRP1 ZFAND6 DKK1 NRG1 FTL GDF15 TFPI CYP1B1 G6PD SPP1 TRIML2 AKR1B1 ABCG2 SLC12A2 SPINT2 SLC7A11 AKR1C1 PON2 TKT PBX1 NRIP1 PSMC4 TMSB4X ME1 CTSL ANXA1 DSP JAK1 IDH1 ALCAM NEDD9 TMOD3 CAPNS1 TRIM16 AKR1C3 GPX2 PGD CST3 RABAC1 DHRS3 GPX1 CLU ALDH1A1 S100A4 NCOA3 TGFBR2 ANXA7 NQO1 AKR1B10 LGR4 HPGD TJP1 RNF213 RAB34 ABCC3 PON3 CD109 CNTN1 CEMIP2 MGST1 IGFBP4 SAT1 URI1 SEMA3C ACLY EDN1 EREG TNS3 LDOC1 DOCK10 ATP2B1 DOCK5 MYO1B ALDH3A1 TMEM147 NR0B1 CREG1 KRT10 SDC1 AKR1C2 FAM107B AGR2 PRXL2A ETFB MYO1E DSG2 AKR1C4 CYP24A1 BLVRB NRCAM CA12 PLK2 MYOF JUP GABRB3 MID1 CXCL5 PFKFB3 PDLIM5 SLC25A5 NDUFA1 ABCC2 CYP2S1 AREG KRT81 PGRMC1 LTBR SOX4 PRKCA PLS3 PTRHD1 PTGR1 LTA4H LITAF ITGB5 GCLC GLA TSPAN14 ALDH3B1 TNFAIP2 ELF3 KRT7

Column: 41525_2021_248_MOESM7_ESM.xlsx-Supplementary_Data_6-Supplementary_Data_6_Primer_pairs_used_for_qRT-PCR_analysis
Caption: paired primary lung tumor and normal lung tissues from 34 Stage I LUAD patients (1**6**)  Supplementary Data 6
Genes (106): CAV1 SCRN1 MGST1 AKAP12 ALDH3A1 GTSF1 CDH11 IGFBP3 KRT23 KYNU ARL4C CTNNB1 PHPT1 TDRD12 LGALS3 AKR1C2 CD74 ABCC2 FDCSP CXCL2 CCND1 ZFP36L1 MT2A CXCL5 S100A4 TCN1 ACTG1 ONECUT2 EPCAM SERPINE1 FABP5 XAGE1A KRT19 NAA38 COTL1 TBXT IFITM3 SRGN SCD GAL SERPINB2 SERPINE2 CYP24A1 SPP1 CXCL8 LCN2 CTAG1A ERBB2 NT5E PDZK1IP1 S100A6 RARRES1 GAGE13 GRB7 LGALS1 RGS2 RPS4Y1 CDH1 TPM1 NOP10 ORMDL3 ALDH1A1 UAP1 KRT81 GAGE12J FAM9C SMAD3 RHOXF2B PRAME CSN3 SLIRP GPX2 CKS2 AK5 TGM2 GNG11 EMC4 UCHL1 GDA CD24 XAGE1B PTGR1 GAGE1 HMGA2 RHOXF2 AKR1B10 AXL HLA-DRA COL8A1 COL5A2 KPNA2 AKR1C3 RHOBTB3 MAGEA4 CA12 CFTR APOL1 KRT7 EPB41L3 CTAG1B PON2 CXCL1 SPINT2 AKR1C1 AGR2 CPS1
